Source: Rummagene, which extracts columns of genes from supplementary tables. Genes are given as human symbols even where the study used another organism, and not in the table's order.

Genes (1484): SLC8B1, HSPE1, RAB32, MRPS27, NLRP5, CAPRIN2, SOD2, PRELID1, SDHA, ALAS1, HPDL, ATG4D, FADS1, ZNF205, PARL, MT-ND4L, ELAC2, ACADSB, SLC25A51, PDK2, MAPK10, TOMM5, CISD2, ABCB8, NUDT9, ZBED3, PMPCB, SIRT3, GABARAP, XIAP, TCAIM, TRIM31, CFAP410, PID1, GCAT, CKMT1A, CNR1, TMEM177, COQ9, GLS2, PDHA2, SEC61G, GOLPH3, LETMD1, SAMM50, FAM162A, MRPL28, TFAM, MTCH2, KARS1, PTRH2, REXO2, C14orf119, MTRF1L, FH, NARS2, H1-2, GFER, VPS13C, FXN, NUDT8, MCU, TRMT5, SOD1, MARS2, COX8C, PRDX3, MMAA, MRPL53, MRPL50, SPNS1, FOXO3, TICAM1, NADK2, MLXIP, AIFM1, SNCA, MT-CYB, KANK2, ARMCX1, KIF1B, MSRB2, BCL2L1, NDUFB9, MRPS15, PGLS, AMACR, ALKBH7, TRAF3IP3, BIK, FDX1, BLOC1S2, VPS35, PRELID3A, RTN4IP1, ATG5, PI4K2A, IVD, SLC25A33, ACADS, MUTYH, NDUFB11, RBKS, MTM1, ISCA2, NDUFS7, MRPS16, RAB40AL, ADPRS, TIMM44, DNAJC11, ANK2, MRPS11, SPHK2, ACSM3, CASP6, MRPL16, MRPS5, ACSS1, UCP3, FATE1, PYCR2, SPG7, ATG13, CASP3, ACTR10, PDHX, CDK5RAP1, CMC1, METTL17, EFHD1, RPE, TSC2, GLYAT, GRSF1, SLC25A16, WARS2, ACSM6, PLAUR, MTX1, MAP1LC3B, MMADHC, MRPL55, PPA2, ATP5PF, ISCU, MAP1LC3A, CYP11A1, MSTO1, IGF1, TMEM126B, SUGCT, LRRK2, KCNAB2, MAP1S, NDUFV2, CISD1, ATF2, MIEF1, LYRM4, TOMM6, PDE12, ETFRF1, SURF1, SNN, TALDO1, FMO2, TP73, UQCRH, SYBU, COX6B1, AGXT, CMPK2, NDUFA6, ABL1, ASAH2, HSCB, RNF5, PPARGC1B, VAMP1, COQ10A, ACAD9, DGUOK, SLC25A24, UCP2, ETFB, DUSP18, IFIT3, STARD13, COQ4, L2HGDH, HRK, MIGA2, CA5B, OPTN, ACSM2A, DHX36, ATP5F1A, IMMP2L, MRPS2, ACOD1, PGAM5, PPP3R1, ACP6, ARL2, PUS10, CPT1C, ATP6V1C1, HUWE1, YWHAH, PGR, UQCC2, C15orf62, SLC25A30, SMIM20, ATPAF1, GFM1, HSD3B2, TTC19, WWOX, AGPAT5, ECI2, VARS2, HINT2, PIF1, MT-ND5, DYNLL1, PLA2G6, MCL1, SFXN5, COA6, LTAP1, STAR, SFN, NECTIN2, SLC16A5, DEPP1, ATP5IF1, BLID, HARS1, HSD3B1, SIRT5, BCAP31, PPIF, ACSF2, RHOT2, ATG7, MAVS, BCS1L, MRPS9, BRINP3, HIP1R, SLC4A5, TSPO, PPP6C, MTUS1, C2orf69, ATOX1, HMGCL, COX7B2, MT-ND1, ATP5ME, SLC25A5, PET117, MTFMT, NGRN, ABCB7, RNASET2, SARS2, RPS6KB1, YRDC, BCKDK, OPA3, ATP1B1, PRKN, MRPL46, NTHL1, ARL2BP, NOL3, COX7A2, CIAPIN1, ATP5F1D, VDAC3, CKMT1B, STAP1, SLC8A3, PRICKLE3, GLYCTK, METTL9, COQ6, SLC44A1, PTPN1, GZMA, CLIC4, TOMM22, TRIAP1, CHCHD2, XAF1, NSUN4, MTX3, MARK2, MDH2, NENF, WIPI1, ATP5MC3, MCUB, RCC1L, CPT1A, CCK, SLC25A3, ATP6V1G1, TRMT10C, MTIF2, CHCHD4, GTPBP3, PCK2, MRPL47, FZD9, SEPTIN4, NDUFAF3, JUN, PITRM1, SCO1, PDHA1, AK4, MRPS24, DNAJA1, SLC35F6, SLC25A48, GSK3B, MRM3, MTRR, NADK, ATG2B, ROMO1, NDUFA11, LIPT2, LIG3, NMNAT3, ADHFE1, YWHAB, ACLY, GATC, NUBPL, MTLN, PLA2G4B, NDUFA10, MSRA, PDHB, ASPNAT, MAIP1, APOO, NDUFAF2, MRPS34, ATPSCKMT, MSRB3, RARS2, SLC25A43, NT5M, USP15, MLLT11, OMA1, MT-ND4, RIDA, SIRT4, NDUFB10, TIMM17B, TUFM, NDUFAF1, CASP4, PIGBOS1, CDC37, AARS2, RNASEL, GATM, MICU3, NDUFB8, COX19, DMAC2, PCCB, BNIP1, NDUFAF7, TRAP1, ACOT2, ADCY10, MT-ND6, AASS, PUS1, COX5A, RAP1GDS1, MRPL20, NEU4, TRIT1, HTRA2, CFAP91, RTL10, NEFL, MRPS18B, KLK6, BHLHA15, DLST, TNFSF10, MRM2, UQCRFS1, NDUFA12, ACSL3, NDUFV1, FEZ1, SMCP, SYNE2, MPV17L, HSDL1, COX7B, RXRA, HEBP2, FASTKD1, CP, HK1, LONP1, ABCG2, METTL4, DDAH2, MTG2, BNIP3L, SUPV3L1, TXN, CYP27C1, CYP24A1, HSPA9, COX10, SERAC1, GPD2, NDUFB1, METAP1D, MIPEP, TLE6, FZD5, MT-ND2, MGARP, MDH1, AMBRA1, MT-CO3, FARS2, DERA, ALDH5A1, GLUD1, SLC40A1, CCN6, DDX21, TIMM21, MTIF3, GCKR, MRPS35, TIMM22, TIMM10, CASQ1, NOA1, MRPL1, CYP27B1, MT-ND3, IMMP1L, ATP6V1B1, CAMKK2, LACTB2, SLC25A19, SUCLG1, SPAST, PARS2, FBXO7, CYP2D7, SFXN4, SRC, C1QBP, SLC9A5, IDH1, MARCHF5, NAXE, AIFM3, ATP5MJ, FUNDC2, PMPCA, IFI27L2, PHB1, EARS2, GK, TFDP2, GOT2, DLD, NDUFB3, SDHC, GPS2, ACSM5, MRRF, CPOX, MRPS23, SLC25A40, SLC25A14, ABCB10, TMEM11, ALDH4A1, MRPL45, TFB1M, ATP5F1C, NDUFC2, MRPL32, GFM2, MAOB, ATPAF2, SPATA19, MAP1LC3B2, LDHD, SLC25A29, STPG1, ERCC6L2, NDUFA8, NAIF1, NDUFA7, SLC25A2, MRPS30, DNAJC19, VPS13D, HIBCH, HADHA, BCL2L13, NDUFAF4, DNAJA3, XRCC3, VRK2, MTRES1, TIMM23, PEMT, FAHD1, NDUFC1, MTFP1, RPIA, MRPL57, PRNP, WDR26, APEX1, ECH1, ATP13A3, MICOS10, SSBP1, PLIN5, MFN2, SLC25A31, OXSM, MRPL39, ECHS1, ERAL1, WIPI2, MTX2, LARS2, TRIM14, ATP8A1, CAVIN1, TARS2, MCEE, STYXL1, NLRX1, COX5B, RPUSD4, RHBDD1, LACTB, ATP6V1E1, MTFR2, TOP1MT, CLYBL, SIRT7, CTTN, ETNPPL, MRPS10, ACOT11, DHFR2, COA3, DIABLO, KHDC3L, UQCR10, UQCC1, PACS2, OGDH, CYB5B, PRKCA, GSTO1, IDH3A, PRIMPOL, AFG3L2, PYCARD, ATG9A, RHOT1, DMAC1, ATP12A, AKT1, FDX2, AGK, KGD4, DHX32, FASTKD3, NDUFB6, PRDX5, CKB, GABARAPL2, MRPS18A, SLC25A47, MYO19, SLC25A38, ARG2, CISD3, PPP2R2B, TIMM10B, OXR1, PYURF, CLPX, HAX1, AIFM2, TK2, TFDP1, COX17, THEM4, MCCD1, COA8, RPS3, RACK1, PRKAA1, BIRC3, SQSTM1, GLUD2, SLC25A28, UQCRQ, TOMM70, COQ2, HADH, XPNPEP3, COX6B2, SDHB, TRAK1, NMT1, GUF1, ACSM2B, SLC25A44, ADSS2, NAXD, CRYZ, CHCHD6, MTHFD1L, USP30, NDUFA3, MMP2, UQCRHL, ACSM4, PRORP, BRI3BP, NDUFB7, ACAA2, PDZD8, TIMM23B, FHIT, CBR4, HCLS1, GK3, GPAT2, TFRC, TSPOAP1, OGT, MRPS28, PPTC7, SYNJ2BP, SLC25A45, AKAP1, ME2, STING1, SOX10, MRPL15, HAP1, MRPL18, APAF1, CYP27A1, MYOC, NDUFB4, PARK7, HCCS, PPP1R13B, C19orf12, MRPL41, DMPK, MRPS17, DEGS1, ALDH7A1, MTCH1, GLRX2, GLRX5, PDP1, COX15, HKDC1, NDUFAF5, MRPL9, RPUSD3, TRIM39, PRKCD, MRPL23, OAT, GATB, SLC25A15, MTHFD2L, SHMT2, SFXN3, TIMM29, FMO1, IDH3B, MRPL33, ACSS3, MGME1, COX7A1, ABCB6, YWHAE, PINK1, MFN1, SLC25A6, MRPL3, MRS2, MRPL30, RB1CC1, MALSU1, UQCR11, ATP5PO, NME4, GBA1, NIT1, SLC9B2, TOMM40, CYB5A, TACO1, MCCC1, GPAM, SPATA18, ETFA, SGK1, CARS2, ACSL1, MRPS26, ATAD1, PDE2A, NDUFA13, UQCRC1, NQO1, ATP5MC1, MTERF2, GSK3A, MRPL36, PAM16, ATP23, ACO2, TRNT1, RAB11FIP5, MRPL38, PPID, BOLA3, CIDEB, NUDT17, CLPP, MRPL35, HTD2, PLA2G4F, TMX2, GCSH, MTFR1, HOGA1, MYH7, BNIP3, ABCD1, MRPS22, HK2, SLC25A46, BIRC2, SLC9A2, CDKN2A, ATG3, AK2, COX11, ABCE1, ATP6V1D, MAPK8, ETHE1, PDCD5, MRPL54, WDR45, NDUFC2-KCTD14, CASP7, PAGE4, BAD, MRPL42, RBFA, MAPK14, GRPEL2, MTARC2, COA1, GSTZ1, BRAT1, NDUFB2, CYRIB, TIGAR, ECSIT, MTERF3, FIBP, COX7C, NDUFS3, PI4KB, CARD19, DDX28, DCN, ALDH1L2, PMAIP1, BCLAF3, UQCRC2, TEFM, QRSL1, THEM5, TOMM20L, SECISBP2, MAPK12, GK2, METTL13, SLC25A20, DECR1, SLC16A3, HSD17B8, SLC25A11, PPP2CB, GPER1, RMDN3, CYP1A1, OXA1L, LDHB, FMO5, DHX30, QTRT2, NDUFAF6, TMEM135, MGST1, MAPK8IP1, NUDT12, MRPS25, CHCHD10, MRPL22, TRAF3, MRPL27, NIPSNAP2, CYCS, PLSCR3, SUOX, MRPL48, CASP9, IDH2, TOMM20, TP63, DMAC2L, EXD2, CCDC51, SHPK, FBXW7, ECHDC2, CRYZL1, COQ8A, WASF1, KDR, PPM1K, SLC25A21, PSMD10, GCDH, ARMCX6, CMC2, NUPR1, OLFM4, RSAD1, CHDH, SIAH3, MTHFD2, COX6A2, RDH13, CYP2E1, HMGCS2, ACAD11, ATP5MG, MRPS7, IBA57, RNF144B, SLC22A14, RNF41, ASB9, STK11, TKT, BAX, SH3BP5, MARK1, TOMM34, TMEM14C, NRP1, PANK2, SLC25A37, DFFB, DHFR, ABHD6, MRPL19, ANTKMT, ACSF3, TRIM45, OGDHL, OXCT2, MT-CO1, TGM2, PYROXD2, SLC27A3, UNG, UBIAD1, NSUN3, ATP5MC2, DCTPP1, CRAT, TRMU, ALB, RALA, CS, MMAB, GLUL, ADCK1, ENOSF1, NDUFS2, ETFBKMT, TP53AIP1, MICU1, ME1, RNF185, RAD51C, COXFA4, LOC102724023, CLU, SIRT2, DNM1L, OSGEPL1, LIPT1, PDSS2, COQ7, CYP2U1, NDUFS8, MLYCD, FPGS, PRKG1, DNAJC30, EYA2, CCNB1, AGMAT, GATD3, PGAM1, MTRF1, SLC25A26, MYG1, PRODH, PLA2G2A, FKBP8, COA4, PDF, MRPS31, CPS1, ALPL, PISD, VPS13A, ALDH2, H6PD, HAT1, ATP5MF, ACBD3, GRAMD4, PPOX, DNAJC15, UXT, ATP5F1E, TP53BP2, TRMT10A, ATP5MK, SLC25A1, PCCA, NDUFV3, GARS1, ABHD10, SLC25A13, MRPS14, HGF, MYCBP, ATAD3A, NOCT, ERBB4, CDK1, AFG1L, BCL2, VDAC1, LYRM7, COX20, SCO2, ISCA1, MRPL34, COQ5, DDIT4, HSP90AA1, ALOX12, NDUFS1, GCK, TOMM7, NFS1, LRPPRC, PPP3CC, SUCLA2, NDUFS4, CYP1B1, ATG2A, SH3GLB1, YME1L1, MAOA, FBXL4, NFU1, GRPEL1, CKMT2, TSFM, MTRFR, TXNRD2, AFG2A, MUC1, BOK, SLC25A12, MRPL49, THG1L, CLPB, DCXR, APEX2, TFB2M, PNKD, UBA1, AMT, ARRB2, STARD7, COX8A, LETM2, HIF3A, CASP8AP2, SQOR, MOAP1, RGS2, PGD, UQCC3, SARM1, ZDHHC8, CLUH, C11orf65, OXCT1, CHCHD1, MRPL13, GABARAPL1, SLC25A27, IFI6, ATAD3B, MRM1, MRPL12, PET100, FASTKD5, MIEF2, SLC25A41, BAK1, ATCAY, ATG12, PAK5, MRPL43, GPX4, COX18, MSH2, PLAAT3, MMUT, SLC25A10, DGLUCY, HSPA1A, AGXT2, SDHD, YARS2, TAMM41, ECI1, VCP, MRPL37, OGG1, MPG, TIMM50, DMGDH, EXOG, LYN, HIGD1A, MTO1, COX7A2L, STOML2, MPV17, NDUFA2, NUDT13, AGTPBP1, BDH1, NR4A1, MRPL51, HTT, MCCC2, CA5A, JTB, SLC11A2, TWNK, MRPL17, QTRT1, IFI27, UCP1, ATP13A2, MMP9, MTG1, GSTP1, GZMB, BMF, NGB, CASP8, PRKACA, DHTKD1, SIRT1, S100A1, MAP1LC3C, ATP5PD, YWHAQ, MT-CO2, BOP1, ATP5PB, PLN, TMEM14A, CHCHD3, WDR81, STMP1, YWHAZ, MRPS21, PGS1, PNPLA4, COQ3, BCKDHB, G6PD, PARG, MLXIPL, ACOT7, CHCHD7, HIF1A, MTARC1, GLOD4, PLEKHN1, FLAD1, SLC25A32, DHRS2, ACAT1, PLA2G4C, ACSL6, RAD51, CRLS1, BCL2L2, REEP1, POLG2, RSAD2, ALKBH1, MRPL21, PC, ZDHHC6, NUDT6, FLVCR1, FOXRED1, COX14, FKBP4, MPC1, FDXR, MIMS1, ACOT9, MFF, MRPL40, COX4I1, RUMY1, MAP1B, WDR45B, BBC3, MYOG, ACOT13, SLC25A52, TMLHE, HADHB, NDUFAB1, DNA2, CHCHD5, TMEM126A, HIGD2A, MTPAP, BCAT2, D2HGDH, SDHAF2, CYP11B2, ATP6V1F, HDAC6, COA7, SUCLG2, ACTN3, MAPT, MEF2A, IRF3, DELE1, TAFAZZIN, RMND1, SLC25A34, MIMS2, SCP2, ATP2A1, COX6C, RAB5IF, MUL1, ACACB, VAT1, DIP2A, RALBP1, CEBPZOS, PIN4, COX4I2, UBB, ARHGAP11B, CHPF, MT-ATP8, ALDH18A1, ZFYVE1, CPT1B, CMC4, SDHAF1, COX6A1, AKAP10, FMC1, G0S2, CYP11B1, SLC25A4, POLDIP2, METTL15, PLD6, CYB5R3, NOX1, CCDC90B, TOP3A, DBT, MPST, FASTK, MICU2, CSNK2A2, TMEM102, ECHDC3, POLG, TMEM8B, NDUFS6, TYMS, WDR35, SREBF1, NIPSNAP1, ATG14, ACSM1, TIMM9, GDAP1, DAP3, GGCT, DCTN6, KMO, SLIRP, VDAC2, MTERF4, ABAT, PABPC5, BID, DDX1, MRPL14, MPV17L2, GPX1, MRPL58, YWHAG, ALAS2, PTCD2, TIMM17A, HSPD1, PTPMT1, MRPL11, PFDN2, ALDH6A1, FIS1, CEP89, MRPS12, FTMT, HLCS, CABS1, TRMT61B, TCHP, FEM1A, COX16, DARS2, IMMT, NDUFA1, BCL2L11, BLOC1S1, TIMM13, SLC25A39, ACADL, TXN2, ACSL5, CCAR2, NR3C1, MRPL44, SFXN2, NDUFA5, FASTKD4, OPA1, TYMP, TRMT10B, SELENOO, NSUN2, TMEM70, SLC25A17, NUDT1, SMDT1, GYG1, ATP5MGL, NLN, AKR1B15, IFIH1, MCAT, SORD, NNT, MPC2, MRPS18C, TST, BCL2L10, OAS1, COQ10B, FASTKD2, DUSP21, TRUB2, NDUFA9, ATP7B, PFDN4, ME3, NDUFAF8, GIMAP8, PPARGC1A, SERPINB5, PHB2, PLS3, SLC25A23, GADD45GIP1, MICOS13, GSR, LETM1, E2F1, MRPL52, AVP, SIVA1, PGRMC1, DLAT, SLC25A35, IFIT2, SHC1, MT-ATP6, TIMM8A, SLC25A25, MRPL2, MECR, MRPL4, PDSS1, SFXN1, DUT, AK3, CAMK2A, ATP5F1B, PDK3, PDK1, CTSK, CFL2, MIGA1, HIBADH, GLDC, ACSL4, OTC, DFFA, POLRMT, NDUFS5, CSKMT, PDK4, VWA8, URI1, CYC1, BOLA1, NOD2, PHYKPL, PPP1R15A, RAF1, AURKAIP1, PDPR, C10orf67, SLC25A53, SDHAF3, COQ8B, PNPT1, HARS2, ANXA6, DNLZ, GHITM, HEMK1, UQCRB, MCUR1, RPEL1, SLC25A42, HSD17B10, APOOL, AGBL4, KAT2A, TIMMDC1, MRPL10, ACADVL, TDRKH, PPP1CC, WDTC1, CASP2, FUNDC1, ATP7A, AQP8, DISC1, NAGS, SARDH, TOMM40L, SREBF2, PARP1, IARS2, SLC25A18, ACAD8, PGM2, LIAS, ARMCX2, MTOR, TMEM65, BCO2, GLS, PTCD1, PDP2, GIMAP5, FGR, ARMCX3, CPT2, ENDOG, BECN1, AUH, MRPS33, BCKDHA, ARMC1, SIRT6, PNPLA8, SLC25A36, ATG9B, MTERF1, ATP1B3, UQCC6, MRPS6, DHODH, TP53I3, GCLM, TRAK2, USP36, MRPL24, SDHAF4, HAGH, TIMM8B, TP53, ATP6AP1, ACADM, IDH3G, PYCR1, COASY, FEN1, NDUFB5, FECH, ALDH1B1, SLC25A22, PTCD3, ETFDH
Column: Table_1.xlsx-Sheet1-AADAT
Caption: databases and merged them into a complete mitochondrion-related gene cluster comprising 1,513 genes ( **Table S1**)  Cluster lists of 1,513 mitochondrion-related genes  Click here for additional data file

Paper: PMC9283956
